Paper: PMC8537226
Gene lists read by software from the paper's tables and supplementary files (Rummagene). Names were converted to human gene symbols, whatever the organism studied; row order is not kept.

Column: nanomaterials-11-02607.nxml--Figure
Caption: parameters for the detection of NCOBs using this PL-based optical assay are summarized in **Table 3**  Key parameters for the detection of NCOBs using PL-based, C-dots derived sensing assaysS12S13S14S15S167a,bS17S18S197c,dS20
Genes (7): RPS13 RPS15 RPS16 RPS17 RPS18 RPS19 RPS20
